Paper: PMC13769192
Source: Rummagene, which extracts columns of genes from supplementary tables. Genes are given as human symbols even where the study used another organism, and not in the table's order.

Column: v1.xml-Table_4-Config
Genes (6): C2, C3, C4A, C5, C6, C7
